Paper: PMC3210036
Source: Rummagene, which extracts columns of genes from supplementary tables. Genes are given as human symbols even where the study used another organism, and not in the table's order.

Column: v1.xml-Table_2-Symbol
Genes (18): ANP32E BNIP3 BUB1B ERBIN GJA1 MAD2L1 PKN2 PRKAR1A PSMC6 RANBP2 SMURF2 SPTLC1 THBS1 TMEM123 TOB1 TTK UBA3 USP1
